Paper: PMC5062467 (part 1 of 2)
Source: Rummagene, which extracts columns of genes from supplementary tables. Genes are given as human symbols even where the study used another organism, and not in the table's order.

Column: ncomms13041-s10.xlsx-OXPHOS_genes_down-Gene_name
Caption: Supplementary Data 9Significantly enriched metabolic pathways in Low vs High Survival patients across different types of cancer
Genes (69): COX7B NDUFA8 UQCRB ATP5PF ATP5F1D NDUFB9 NDUFB8 NDUFC2 COX6B1 COX6C ATP5PB NDUFV2 COXFA4 COX7A1 NDUFS4 COX7B2 COX7A2L UCP1 NDUFB10 NDUFB5 ATP5F1C NDUFAB1 NDUFS1 NDUFS8 SLC25A6 NDUFB6 ATP5ME NDUFV3 UQCRFS1 COX7C NDUFA3 NDUFA9 ATP5F1A COX4I2 NDUFS5 ATP5F1E SLC25A4 ATP5MG UCP2 ATP5MC1 NDUFA12 UQCRQ NDUFA11 ATP5MF COX6A1 NDUFB2 COX5A UCP3 COX7A2 UQCRC1 NDUFS2 ATP5F1B COX6A2 CYC1 COX5B NDUFB3 UQCRH COX6B2 COX8C ATP5MC2 NDUFA5 ATP5MC3 NDUFV1 ATP5PD NDUFA6 SLC25A5 UQCRC2 NDUFB4 NDUFS6

Column: ncomms13041-s5.xlsx-GenesPromiscuity_csv-Supplementary_Data_4_Promiscuity_of_metabolic_genes_across_the_metabolic_network; ncomms13041-s3.xlsx-GBM-Metabolic_Gene; ncomms13041-s3.xlsx-PCPG-Metabolic_Gene; ncomms13041-s4.xlsx-Genes_PathwaysFinal_csv-Supplementary_Data_3_Manually-curated_metabolic_gene_signature
Caption: Supplementary Data 4Promiscuity of metabolic genes across the metabolic network
Genes (1445): SLC18A2 STARD3 ALAS1 SLC26A1 PTGES CHST13 ADH1A NDUFA13 PKLR ATP5MC3 SLC24A4 ALDH5A1 ACYP1 GALNS SLC2A13 PRODH2 ALG2 CA6 GALK1 HS3ST2 XYLB SLC12A7 GLUD1 B3GALT6 ATP6V0A2 DNMT3B PTS SLC5A6 TK1 ACOT2 PNLIP CYP3A43 ADSS1 SLC6A6 SPCS2 ATP5ME AKR1A1 INPP5B GPX1 INPPL1 GALNT13 BCKDHB HIBADH PDHB CYP4F12 MGAT2 ATP6V0B SLC5A12 CA7 PLA2G10 SLC7A10 ADCY2 COQ6 SLC28A3 ST6GALNAC3 SYNJ2 SLCO2A1 GNPDA1 PDE4B G6PC2 CNDP1 G6PD PLCH1 BCAT2 UAP1L1 SUCLG1 CYP2A6 PAPSS1 PIGZ SLC9A5 GUCY1A1 ATP6V1F ALPL ITPKA GGPS1 ACP2 SLC33A1 SLC38A4 ASPA ATP6V1E1 SLC10A2 NADSYN1 DHCR24 ADH4 GGT1 ALAS2 ENGASE SLC25A11 PFKM SLC25A10 ACMSD ALDH1A3 UQCR10 ALDH4A1 UCK1 PDE3B MAN1B1 DTYMK HS3ST3B1 PIK3C2A QTGAL SLC38A5 DGAT1 SLC26A8 QPRT HMGCS1 IDUA NDUFV1 IDI2 MPST DUOX1 CYP11B1 CTH AMDHD2 HAAO ABCC3 TKTL2 GMPR2 MAN1A1 ALG3 FTH1 MTHFD2 NDUFA5 MTHFS B3GNT8 CYP2F1 ENTPD1 ATP1A1 TGDS RRM2 NDUFB5 SLC25A14 PFKFB2 FDPS SOAT1 SLC22A5 ACADS HPRT1 NT5E RRM1 PDE2A ETFDH SLC5A9 SLC19A1 SUCLA2 ATP5MC2 NNMT GLB1 B4GALT2 HCCS PGK2 PRDX6 HSD11B1 SLC9A3 PPCS SLC12A2 GBE1 GSR MOGAT2 SHMT2 CYP19A1 CHST3 NSDHL INPP4A SLC13A2 ATP5F1B SLC12A5 SLC2A9 AMT SLC16A8 GSTM1 SLC35A1 NDUFA9 NEU2 GK SLC1A1 SRD5A2 UPP2 ATP1A2 HCST ENO2 SLC1A6 ADCY6 TAT ATP5MG SLC25A12 COX6B2 FADS3 GALNT9 AGPAT5 OXCT2 PAPSS2 SGSH GBA3 TUSC3 ALDH18A1 ENTPD4 PLA2G2F ALOX5 PIK3R1 AADAC PCYT2 MAT2A PLPP2 GAPDH BCO1 AK1 ASRGL1 ADK CYP1A1 GOT2 NME1 UGT2B4 HEXB SPHK2 SLC35B4 SLC5A8 AGPAT4 NANS HK1 NME7 SDHD GPI SLC4A7 ACAT1 MGST2 STS PCK1 GRHPR SLC2A10 PDXK PGAM2 GAL3ST1 GUCY1A2 HS6ST3 GFUS GCLC XYLT1 CERK GALK2 SLC35B2 ENTPD6 PSPH GAD2 GCNT1 GMPS HAS2 ABCC4 EXTL3 ACSM1 GCAT GNS GYS1 SLC28A2 ODC1 TYR SLC35A2 MANSC1 ATP6V1E2 CYP24A1 COX7B2 ADSL B3GAT2 UQCRH ETNK1 ALG6 PXDNL ESD INPP4B CSAD PLA2G12A FTMT PIGN AMPD3 HAO2 NME3 SLC35C1 ATIC FOLR3 PPOX RHAG BHMT2 B3GAT1 SLC3A2 QDPR SLC35A3 GBGT1 ATP8A1 SLC12A6 LTC4S FADS6 ST8SIA5 CA13 ADCY4 DUOX2 SLC25A27 PLPP1 DOLPP1 DHFR AGL GGH ACO2 DAO NUDT2 PIGO ALDH3A2 CHST7 PIK3R3 ADH7 SLC2A6 SLC34A3 LDHAL6A DPYS ECI1 PDE10A FUT3 COX6C NUDT9 SGPL1 CA14 GYG2 GPX2 HNMT SLC6A11 FOLR1 ATP1B4 CKMT1B SLC2A12 MDH1B DPYSL3 RDH14 NDUFA8 UQCRC1 TPK1 INPP1 PIK3CG ASS1 SLC27A1 AGXT FPGT UPB1 CRAT ACOX2 PIP5K1A AKR1C4 GLO1 NDUFS5 PGAP1 HAS1 GPX5 NDUFV3 RDH11 MCCC1 ATP6V1G3 SCD TBXAS1 SULT2B1 COX7A2L ATP5F1C PLPBP GART PGM3 MGST3 PIGL PDE8B AGMAT PLPP3 ARSA AGPAT3 CHIT1 SLC4A2 A4GNT PIK3C3 PIGT ATP2B1 XDH AK2 CYBRD1 ACADM HACD4 HACD2 SLC16A3 GAMT GOT1 GUCY2F ENO3 GALNT11 CYP3A7 CEPT1 SLC32A1 GMDS PCCA CYP17A1 CHIA SLC5A10 MAN1C1 GALNT12 CYP4A11 MAN2B1 HS6ST1 GK3 OGDH DHCR7 SLC6A2 PDHA1 PSAT1 ATP5F1E GLCE TET3 NDUFS4 SLC22A4 AKR7A2 CYP3A5 ATP6V1G2 PCBD1 TK2 AOC3 SYNJ1 SLC25A20 CHSY3 PLCXD2 GPX7 SLC25A5 PDHX ATP5F1A CMAS MSMO1 SLC6A5 SMOX ST3GAL5 SLCO1B1 UPP1 CD38 DCTD SLC22A1 HMGCLL1 GALNT3 TYRP1 PTDSS1 ENPP1 CDO1 PFKFB4 PAICS B3GNT3 CYP4F8 DDOST FECH ALAD ME2 SLC5A7 MIOX AASS IMPDH2 NDUFB9 AGXT2 EHHADH ATP6V0C HAS3 ACY3 AGA MDH1 CYP4F3 SLC2A3 SLC13A4 BTD MTHFR TPH1 DCK PLA2G7 ACP1 ACAD11 PRDX5 P4HA1 PAFAH1B3 SLCO3A1 SLC26A6 ME1 SLC2A2 HIBCH UCK2 ME3 ASL SLCO2B1 GSS SLC38A2 PTGIS MAN2A1 FCSK ETFA LDHD BHMT DHODH ELOVL1 ABAT PCYT1A SLC17A6 CHKB SLC6A13 LGALS13 ATP2B4 SLC6A14 SLC4A1 COMT CAT SLC35D1 CHST6 ATP6V0D2 GCK SLC7A11 RDH8 COX5A AADAT THNSL1 UGT2B7 ALOX15 PDE6B UGT1A8 ALDH1B1 AMY2A DPYSL2 ACOT8 GUSB DGKI KYNU NME2 NT5M ALDH1L1 PDE3A PC MGAT4B PLCL1 SLC1A4 SLC29A1 ACSS1 SLC13A1 HSD11B2 AUH SLC4A8 NDUFA12 SLC34A2 DGKZ SOD1 LCAT GLA AMPD2 PANK1 SQLE SLC5A5 GFPT2 TDG NME6 SCD5 NDUFC2 ENPP2 SCLY SLC25A19 CA5B ACACA FDFT1 SLC26A4 PLCB3 KHK SLC16A10 COX7B HK3 EPX SLC43A1 GALE SLC5A3 ADH1B GCLM CHSY1 CSGALNACT2 DOT1L ACLY AKR1C1 SLC23A1 HSD3B2 SLC25A16 BPGM CDS2 HSD17B8 PLCG1 TRDMT1 GPAM SLC26A2 ABCC1 TECR UROD SLC17A8 NDST3 TCIRG1 PIGM GCSH NDUFB7 PIGG NMNAT1 GALNT10 NDUFA6 HSD17B12 GLS COX8A EXT2 AHCYL1 SLC43A2 SLC7A8 AMPD1 ST3GAL3 ST6GALNAC6 ECHS1 SULT1A2 SPCS3 GCNT2 PDE5A ISYNA1 H6PD SLCO1B3 HADHB CHST5 SLC13A5 UROC1 IDH3A GNPNAT1 SLC26A9 AGPAT1 NDUFB4 UXS1 CTPS2 SEPHS2 ACAA1 GLRX GLS2 MAN2A2 ST6GALNAC2 HDC PRPS1 HADHA MTHFD1 SLC16A2 TYMS ALDOA CYP7A1 PIK3R2 RBKS ST3GAL1 HPGDS LTA4H UQCRC2 SLC25A13 GALT MGAT5 SLC5A1 DLAT ST3GAL6 MVD B4GALT5 AKR1D1 DCXR AICDA PFKFB3 ELOVL2 DNMT3L ELOVL5 AOX1 ATP5F1D SHMT1 CYP51A1 GUCY2C GPX3 SLC2A14 DDC GAPDHS SLC17A3 CYP2D6 GNE ABCA1 GPAT4 ACAT2 ACO1 SLC29A3 PMM2 OTC PFKP PTGS1 ENO1 CHPT1 IDH2 SETDB1 CANT1 PIP5K1B COXFA4 IMPDH1 PGD NDUFB1 B4GALNT1 ETFB DDO SDHA PLA2G2A ENTPD3 PLA2G4A AMY2B ATP6V1G1 TH SLC36A1 DAD1 NADK BAAT UAP1 GATM GLDC PYCR1 NDUFS7 SLC6A4 SLC2A5 ST6GALNAC5 GYS2 PLD2 ACOT12 MOGS AKR1B1 GANC PLCG2 CPT2 B4GALT1 CHST2 ATP5MC1 COX6A1 GALNT6 TMLHE NDUFS6 LDHA CA9 PPCDC ATP10A HMOX2 NAGA ATP6V1B1 CYP27A1 CBS SLC26A7 FBP1 CPT1A SUV39H1 TXNRD1 ALDH3B1 LSS CHST1 PDE7B RDH13 ADCY8 ADHFE1 HS3ST3A1 SLC27A3 SLC14A1 ALDH1A1 B3GAT3 MAOB GCH1 NT5C UROS UCP3 SLC26A11 ADCY3 ALDH2 CBR1 PTGS2 MAOA NMNAT2 COX6B1 UCP1 PTDSS2 NDUFS8 GYG1 ACSL4 SLC24A1 SLC25A18 GBA1 AMACR RPE HS3ST4 CYP3A4 PIK3CD GPX8 ALG5 SORD SLC17A7 GALNT2 LIPG SLC1A5 RHBG HPD PIGF PGGHG ARSB FADS1 NDUFV2 PGS1 FAHD1 ASMT HSD17B7 SLC6A7 PLCZ1 ACOX3 B3GALNT1 SLC25A15 CYP1B1 PIK3R5 SLC18A1 TKTL1 PDE4D PNLIPRP2 SLC7A7 LPL HMGCS2 HACD1 GALNT8 ST3GAL4 MCAT ECH1 FUT8 ALPI PRPS1L1 SLC7A5 KMO PTGES2 CHST4 GLUD2 ACACB GLRX2 PDE6A ITPKC PFKL PDHA2 CPT1B COQ2 COX7A1 DGKQ PIK3CB PLCB2 SLC24A3 SPTLC2 PHGDH NDUFAB1 SLC14A2 COX7C B3GNT7 SAT2 GPD2 B3GALT5 DBT AHCY SLC17A2 CYP2A13 ATP6V1D BBOX1 SLC4A9 SLCO4A1 SUV39H2 CPS1 PIGB SPR PAFAH1B1 HAO1 NAGS NOS1 UCP2 COX8C UGCG SLC2A8 LDHB NDUFA7 FUCA2 CHST11 CDS1 CHAT GAD1 SLC15A2 SLC9A2 SC5D EXTL2 SLC22A3 HAL BCAT1 COASY OPLAH PAFAH2 CHST12 HSD3B7 NOS3 UGT2B28 NDUFA2 KYAT1 SCP2 CPOX CA2 CYP2C18 ATP1A4 CYP1A2 SLC7A6 SLC19A2 TET2 GCNT3 SLC25A21 ADCY1 CDA CA1 ABO G6PC1 SLC22A2 LDHAL6B ATP1B2 SRD5A1 IDI1 DGKE PYGL SLC9A4 PDE1A CKB IDH1 ABCB4 NDUFA11 UEVLD PISD AGPAT2 MOXD1 CKMT2 PLOD3 AMY1A SULT1E1 IDH3G SLC25A2 CPT1C GMPPA COMTD1 ATP1A3 SLC4A5 PIGV PIGK FH HMGCL PIGP INPP5E ACAD9 PI4K2A INPP5A AQP9 NDUFA3 ETNPPL DGKB TECRL ACSL1 COX5B SLC20A1 SLC4A4 SLC4A10 PDE6G EXTL1 GALNT7 ACOX1 LDHC DCT MVK GALNT4 PCCB CKM MPO DBH AMD1 PLA2G5 SLC17A4 MTMR3 PLCE1 UGDH SLC35D2 ELOVL3 HAGHL UQCRB ARG2 HK2 SLC2A1 PLCB1 PYGB SLC7A3 PLOD2 BLVRA DUT ALDOB DMGDH NDUFB3 FUT1 SLC27A2 SETDB2 ELOVL6 HSD17B4 CA3 HSD17B3 MANBA SLC26A3 COX4I2 NMNAT3 CA8 SLC18A3 ALOX12B SLC19A3 DPM3 MGAT4A SUCLG2 SLC2A4 SLCO1C1 PAFAH1B2 MAN1A2 RENBP SLC6A3 SDHC DGKD ALDH1A2 DGKA FAH ASAH1 SLC25A26 SLC5A2 SEPHS1 CYP2C19 NME4 HS3ST5 ALG8 SLC7A1 P4HA2 DNMT1 PLA2G1B CYP21A2 GUCY2D NEU1 DGAT2 PFAS MAT2B PIK3CA RPIA NT5C2 MCCC2 PDE6H ALOX12 TALDO1 MGLL CLC NDUFB2 PLA2G3 SLC5A11 COQ7 DGKG CHDH HS3ST6 NDUFB6 GUK1 ETNK2 SLC29A2 SLC12A3 ELOVL7 PDE4C PPA2 SLC25A6 SLC2A11 ATP5PB ENTPD5 PIGW PTGR3 GAA VNN2 ATP2B3 SLC12A4 AOC2 GNPDA2 GMPPB SLC4A3 ACHE PTGDS PLA2G2D SLC6A12 LCT PLCD1 ALG10 CSGALNACT1 SLC3A1 SGPP1 MGAT1 SLC6A1 HLCS SLC1A7 ST3GAL2 HMBS HSD17B1 COX6A2 GMPR NDST4 BCKDHA SLC37A4 SLC20A2 NDUFA1 FPGS LRAT SLC25A1 SLC46A1 MAT1A PNMT PTEN ST6GAL1 PLCD4 ARG1 SLC38A1 FUCA1 DPAGT1 RPN1 AHCYL2 CES2 AQP8 PDE11A SDHB PHYH CYP39A1 ADSS2 PDE1B PRPS2 SLC7A2 ACAD10 GUCY1B1 PANK2 ITPKB RDH12 PIGQ ATP5PD ADCY5 PGK1 SI TPI1 PDE1C PGM1 IREB2 PDXP PRDX1 ALPP ACSS2 GALNT15 ATP6V1C2 B4GALT3 DGKH ALDH3A1 OAT RDH16 DLD SLC6A9 MTAP BDH1 ADH5 ATP6V1C1 PDE7A TPO SLC28A1 SLC9A8 ST8SIA1 SLC13A3 PDE8A ENPP3 ADCY10 CH25H HKDC1 ALDH6A1 AK7 SLC8A2 CDIPT PGM2 SLC34A1 SDS TST IPMK PGAM1 SDR16C5 SULT1A3 AK5 SLC1A2 SPCS1 ACAD8 GPD1 ALPG B4GALT7 GPAA1 ATP1B1 ATP5MF ST6GALNAC1 NDST2 DPYD INMT CRLS1 GNPAT PRODH CYP46A1 SLC17A5 CAD SARDH CTPS1 TM7SF2 G6PC3 ECHDC2 BPNT1 ALDH7A1 SLC7A9 VNN1 ATP4A SPTLC1 PIGS ACSL5 MPI BLVRB CYP2C8 TXNRD2 ACYP2 GPX4 AACS IDS TKT MDH2 RFK UMPS SLC16A7 DNMT3A CA12 PNPLA4 OCRL B3GNT5 PEMT SLC9A1 ELOVL4 CYP2E1 AK3 CA4 SLC25A22 FADS2 IMPA1 TREH PYCR2 PLCD3 PYGM PLA2G2E IDH3B SLC8A3 GK2 B3GALT4 IMPA2 ATP6V0D1 NPR1 SLC17A1 ALDOC UST CYP4F2 ALDH3B2 NAGLU PLD1 MCEE SOD3 FTCD GLUL CHPF SLC38A3 TET1 GNMT FLAD1 HACD3 PMVK MGAT3 ENTPD2 CS SLC25A4 A4GALT GALNT5 SMPD3 HS6ST2 MOGAT1 COX7A2 ALDH9A1 P4HB CROT NPR2 EXT1 THTPA SUOX ADH1C RDH5 CYP2C9 MMAA ABCB11 MMUT KMT2C ATP1B3 B3GNT4 GPX6 FBP2 HSD3B1 PIP5K1C MAN2C1 CYP11A1 B3GNT2 PDE9A NDUFS3 NUDT5 PLCH2 SLC10A1 PNPO SLC24A2 ADCY9 ITPA PIPOX SLC8A1 GPT2 GPT NDUFS2 CYC1 UGP2 ALOX15B ATP6V1B2 GALNT1 CHKA NT5C1B CYP11B2 MLYCD GFPT1 SLC27A4 PRDX3 NDUFC1 PNLIPRP1 PLOD1 RPN2 PHOSPHO1 NEU4 ADCY7 PGLS TPH2 EBP COX4I1 SLCO1A2 SLC6A8 UGT1A10 PMM1 PIGX ACADSB B3GNT6 MGAM UQCRQ GCNT4 SULT2A1 PLCB4 SLC2A7 ADH6 XYLT2 C1GALT1 PLA2G6 PFKFB1 NDUFB10 PCK2 NDST1 NDUFB8 ATP6V0A1 PANK4 ATP6V1H PPAT SETD7 MTR GCDH HGD ATP5PF FUT9 HAGH SLC25A3 DGUOK IVD SULT1A1 GDA PDE4A PKM PCYT1B ATP4B SLC12A1 PXDN SOD2 GALC SLC23A2 HEXA PYCR3 DPM1 INPP5D GSTZ1 ATP2B2 PIK3C2G PIGH RDH10 PPA1 HS2ST1 CYB5D1 ATP6V0A4 SRM PRDX2 NAGK DLST ACY1 NDUFS1 CHPF2 AGPS UQCRFS1 ALG12 PIGC LALBA ATP6V1A LIPF LPO CLYBL ASNS SLC16A1 NNT NDUFA10 HMGCR GALNT14 PAH LIPC ACSL3 HSD17B2 ALG1 SLC1A3 PDE6C PIGA ADA PANK3 HMOX1 CA5A SLC9A7 DPM2 FASN HS3ST1 APRT COQ3 OXCT1 PIK3C2B TDO2 CERT1 SMS SLC27A5 PDE6D

Column: ncomms13041-s3.xlsx-BLCA-Metabolic_Gene; ncomms13041-s3.xlsx-BRCA-Metabolic_Gene; ncomms13041-s3.xlsx-CESC-Metabolic_Gene; ncomms13041-s3.xlsx-CHOL-Metabolic_Gene; ncomms13041-s3.xlsx-COAD-Metabolic_Gene; and 10 more
Caption: Supplementary Data 2Differential gene expression analysis of metabolic genes between 20 different types of cancer and corresponding normal samples
Genes (1441): UQCRC2 SLC4A4 PIGF ALDH7A1 GALNT15 ATP5MC1 AGPAT5 PNMT INPP5D ENTPD4 ADCY10 SLC24A2 PLD1 ABCB11 FUT3 PANK1 LALBA UGT1A10 GUSB MAT1A ALDH18A1 ADCY6 RDH8 PDE6B DCT PIGS TXNRD2 ACAD8 NSDHL QPRT CEPT1 CMAS GNE CA5B B3GNT4 SOD3 GCNT1 PPAT SLC25A10 SLC36A1 SLCO4A1 CYP19A1 GAD2 DPYS HGD PSPH SLC9A2 GAA PGAM2 ALPP GUCY2F SLC25A15 PRDX6 AACS FASN MMUT DOT1L PDHX GAMT HADHB CYP2D6 CYP3A43 SLC1A1 RDH11 ASL SLC25A6 PIK3CB AKR7A2 HIBADH TPH1 CYP39A1 GALNT7 NNT SLC22A3 FADS2 CHST5 GMPR AGPAT3 PIGV PDHB PDE4B SUCLG2 GALNT10 SLC25A11 PRODH SLC25A16 ATP4B SLC17A1 IREB2 PLA2G2F ST3GAL4 ATP6V1A IDH3A SLC1A4 GLUD1 CLYBL GAPDHS ALDOB ACAT1 PKLR NUDT9 ATP6V1E2 SI PDE5A CROT PYGB SLC6A1 SLC20A2 MAN1C1 SLC7A1 ETFDH SLC5A12 NDUFA6 PLA2G7 AMACR CAD XDH TKT SGSH NDUFS3 GMPPA PIK3C2G CPT2 TAT OXCT2 UQCRC1 ENTPD6 GNPAT HSD17B8 CHST2 HSD3B2 GBA1 FPGS B4GALT1 GK HAO2 BTD RRM1 SLC26A3 SLC2A12 SLC35D2 MAN1A1 COX4I2 SLC6A13 TMLHE ACAD11 KYAT1 SLC7A8 SLC6A6 A4GNT SEPHS1 DPYSL3 MGAT4B SLC17A7 SLC27A3 BPNT1 SLC19A3 GAPDH SLC15A2 CHSY1 ISYNA1 PLA2G2E GSR OPLAH SLC35A3 AASS GFPT2 CERK CYP2C9 ST3GAL3 SLC14A2 MCCC1 PMVK SLC25A1 PDE6D ACOX3 SLC2A5 MTMR3 DGAT2 ALG8 EHHADH GALT SLC9A3 GALNT2 CYP2C19 HS3ST3B1 ATP5PD FDFT1 NT5E DBT ASNS SLC24A4 PEMT PLCG1 SLC4A7 ACSM1 GALNT8 SLC26A9 ATIC ALPL SULT1E1 FUCA1 ASPA NDUFS4 QDPR PLA2G3 NT5M PIGN ACAT2 RDH13 DGKZ PYCR2 AUH PLPBP SC5D IMPA1 PDE7A HKDC1 UCK1 GYS2 MAN2A2 CHST1 NDUFA8 UMPS GCDH COX8A AMPD1 HNMT CA12 INMT GPT PIP5K1B ATP6V0D1 PTGS2 DNMT3B SLC25A4 FUT8 SLC46A1 GCNT2 DPM3 ST6GALNAC1 ACYP1 IDI1 BLVRB PCYT1B SLC4A9 PNLIPRP1 SLC12A7 SLC35B2 ME3 COX4I1 AMY2B SLC13A1 ETFA SYNJ1 CHKA CD38 LIPC AGMAT ACSL5 PLOD3 CHSY3 THTPA NDST3 NME6 CHPT1 B4GALT5 ALDH3B1 SLC2A4 GCK GNPDA2 IDUA ECHDC2 CPT1A AKR1D1 NAGA DGKB GALE ATP1B1 SLC28A2 G6PC3 ITPKC ALOX12B UROC1 ATP5MF ENO3 FDPS SLC25A13 DCTD CPS1 DPAGT1 MOGS SLC32A1 SUV39H2 SLC28A3 PFKFB4 ATP5ME ADH6 ELOVL2 ACOT2 EXTL2 ACP1 PRDX1 PLCE1 DGKE GMPPB COXFA4 SLC19A1 HACD1 COX7C CYP2F1 ARG1 ST3GAL5 UQCRH CA7 HS3ST4 HS6ST2 ALDH1A2 HAS3 MGST3 SLC4A5 SETD7 RDH14 AHCYL2 ADH1C ENO1 TRDMT1 PXDN GMPS DCK EXT2 PDE10A ARG2 AGA SLC13A2 SLC2A9 SLC2A6 DHODH AK1 MAN1A2 NME7 ASAH1 SUV39H1 HMOX1 SLC18A1 CA14 BCAT1 ATP5MG SLC17A5 AGL G6PC1 AMDHD2 SLC2A3 SLC29A2 SLC37A4 SGPL1 DPM2 GOT2 PIGB SLC1A3 PDE11A BLVRA ALOX12 SLC25A14 B3GNT8 P4HA1 BCKDHB AHCY ENO2 SLC35B4 PRDX3 PLCH2 LDHAL6B PIK3C2B GALNT14 ATP8A1 CA2 SMPD3 SLC26A6 SLC29A1 RPE HPGDS PAPSS2 ATP5MC2 ADCY4 SORD SULT1A1 NDST4 DUT HS6ST3 SPTLC2 SLC17A8 UGDH PGM1 GGPS1 PIK3CD CKM SPR PLA2G5 BCAT2 PGD SLC6A8 PYGM GALNT11 AQP8 SLC9A4 ALDOA GALNT1 ATP6V1G2 ITPKB CYC1 NDUFA13 IPMK NDUFC1 SLC9A5 GPAA1 SOD2 ACAD10 RDH5 COX7B B3GNT2 SLC13A5 GNPDA1 DOLPP1 PLCD4 UST MVK LIPF ACO2 HSD3B1 SLC3A2 CA9 NDUFB5 COX6A2 TYMS SOAT1 AMY2A TYRP1 CYP3A7 CHPF PLA2G6 CYP2C18 ENTPD5 ALDH5A1 PLCB1 MCAT ITPKA GCLM PYGL AK3 ASMT DLST TPI1 COQ6 NANS ADH4 ACHE TBXAS1 ACSL4 SLC4A10 UGT1A8 AMPD3 LTA4H ADCY8 SLC35A2 SLC7A6 ALDH6A1 MPST PDE4C B3GALT5 MPO SDS ENGASE NDUFA11 SOD1 PRODH2 HSD17B12 OGDH NME1 SARDH PIGM PIK3C2A PGK1 ATP1A4 PNPO ACP2 PMM2 GFUS SLC25A3 CA13 HK3 PDE7B CKMT1B MTHFS GCAT ALDH9A1 EBP ETNK1 ADCY9 ATP6V1G3 PIPOX PIGL NADSYN1 NDUFS7 HMGCR NMNAT1 FTCD ELOVL3 PFKFB3 BPGM TECRL BCKDHA GALC SLC23A2 MAN2C1 NDUFS8 CDO1 AGPAT2 SLC2A14 PIK3R5 SLC7A7 AGPAT1 SETDB2 IDH3B CS PIK3R2 DNMT1 NDUFV1 SLC22A2 ALG6 MPI NDUFA2 KYNU ATP5PF PDHA2 B3GAT1 ST8SIA5 NDUFB7 CKB OCRL GLCE SLC16A1 PTDSS1 PHOSPHO1 PDE6A SLC22A4 PLCB3 ALDH4A1 ADCY1 SLC6A4 SCD UQCRB HCCS PHGDH CYP17A1 AHCYL1 AGXT2 SLC25A27 CRLS1 NDUFA5 THNSL1 ELOVL4 CSGALNACT2 ADH7 UXS1 DUOX1 ADK MOGAT2 LDHA ATP6V1B2 MTAP DUOX2 SLC8A1 FTMT ATP2B1 SLC2A2 NDUFA3 BDH1 PLCL1 HAS2 SLC16A8 ALPI SLC18A3 PRPS1 NDUFA10 FUT9 ST6GALNAC6 DMGDH CYP2A6 ST3GAL1 NAGS COQ2 MGAT4A PIGK UAP1 SRM PPOX PGAM1 ABCC5 INPP1 CYP2E1 PGS1 SLC26A4 IDH2 SLCO1B1 AGPS GCNT4 PRDX5 HDC SLC26A7 DTYMK RPN2 UGT2B4 GDA BHMT HAAO NME2 ATP1B3 NOS1 PLCZ1 PDE6G ACSS2 SLC8A2 STARD3 PLA2G12A GALNT5 SLC16A7 FOLR3 TXNRD1 RRM2 SLC2A1 ME1 HS3ST5 HSD17B1 SLC4A8 CA6 PCCA ARSB SLC28A1 NMNAT2 GLS NDUFA7 NMNAT3 ATP2B3 DCXR FECH AICDA CHST4 PIK3R1 INPP5E PIGG ATP5F1E XYLB NADK B4GALT3 DGKH COX8C PYCR3 SLC43A1 SLC26A2 GPX3 TKTL1 SLC34A1 ATP4A ST3GAL6 HMGCS2 SLCO1C1 SLC17A3 SLC19A2 AK7 SHMT1 B4GALT7 HACD2 PFAS ATP6V1H PIK3CA GANC CPOX CYP46A1 GPX5 MGST2 KMO NT5C MGAT5 UROS AK5 PPA1 DGKA KMT2C SLC5A2 GCH1 B3GALT6 CHST3 DPM1 TDO2 ATP6V0A2 SLC34A2 NDUFS6 GALNT12 AOX1 G6PC2 SLC5A10 ATP1A3 AMD1 MGAT3 CES2 ABCC1 SCLY SPCS1 PAFAH1B3 MTHFR HMGCL PXDNL APRT PLPP2 SLC35D1 PDE9A CYBRD1 MDH1 HSD17B2 TREH HMOX2 ST6GALNAC5 GUCY1A2 PFKP PDE6C CBS GYG2 ECI1 PC ALG3 GALNT6 COX7A1 PGAP1 PNLIP PIGO A4GALT PISD HPRT1 PFKM MGAT2 GOT1 PLA2G2D SLC17A2 CYP7A1 PIGW SLC22A5 MLYCD NDUFB4 NDUFS1 SCD5 LCAT SLC38A5 GALK2 NDUFV2 MGAT1 DGUOK RFK NME3 IDH1 ACY1 ENPP2 FPGT PIP5K1C MTR IDI2 ACACB GPT2 ABCB4 ENPP1 CSAD NOS3 SLC5A11 RDH16 GK2 SRD5A1 ST3GAL2 ATP6V1G1 SLC5A8 SLC7A10 GFPT1 SUOX C1GALT1 RDH10 RHBG SDHB SLC29A3 ALAD CYP4F3 ALG12 AGPAT4 ACSL1 BBOX1 GPX1 SCP2 NNMT DPYSL2 EXT1 COX5B PGGHG NME4 CYP51A1 EPX PIGP SLC12A3 CKMT2 SETDB1 COX6B1 LDHAL6A DNMT3A GLUL PRPS2 FBP2 GPX7 SLC27A4 SLC20A1 HSD3B7 SLCO2A1 PDE3A CHST13 P4HB LPL DDC SLC1A7 PIK3R3 B3GAT2 SLC27A1 GGH PDE8A SLC25A22 SRD5A2 ATP6V1D SLC5A5 PIP5K1A PDE1B FTH1 ECH1 NEU4 SLCO2B1 GUCY1B1 SLC1A5 SLC1A2 INPP4B INPP5B UCK2 PLOD2 SLC27A2 DHCR24 SLC2A8 SPCS2 MAN1B1 ABAT PLD2 CYP11B1 GLUD2 SDHD DLAT NEU1 NDUFA9 ALG10 SLC6A12 VNN1 GAD1 PIK3CG PAH ACSS1 SQLE SLC2A13 ETNK2 SLC27A5 ALDH1A1 CTH CYP11A1 GALK1 SLC23A1 SLC4A1 SLC12A4 ACSL3 UCP3 HAO1 GPI SLC16A2 SLC13A3 COMT ALG2 SLC25A20 IVD COX7A2 B4GALT2 HAGHL HEXB NDUFB8 ENTPD2 UGT2B7 UCP2 TK2 PDXP MAT2A ELOVL7 ALG1 DAD1 ATP5F1B PDE6H PGLS ATP2B4 ATP6V1C1 CYP2C8 UQCRFS1 INPP5A GMPR2 G6PD PPCS ENTPD1 ATP5F1A SLC2A11 MAOB LTC4S SLC5A9 CSGALNACT1 TPO PLCB2 ACACA TUSC3 ARSA COQ7 SLC6A9 QTGAL AKR1C4 ACMSD TALDO1 BCO1 ACADSB PLA2G1B PAFAH2 ACADM SLC14A1 CYP4F8 SLC6A11 CYP4F12 SPCS3 ODC1 PDE4D HMBS ALOX5 ELOVL5 ACO1 SLC16A3 SLCO1A2 MIOX DDO CYB5D1 SLC6A3 ADH5 PKM CYP1A1 SLC25A21 FCSK PAFAH1B1 SLC3A1 B3GALT4 STS ST6GALNAC2 CPT1C NDUFA1 ANPEP LPO PTS DLD HS3ST2 HSD17B7 ADCY2 COX6B2 CHAT CHST12 INPPL1 ABCC3 TYR ADCY3 PANK4 NAGK DDOST SAT2 UROD ALDH2 SLC18A2 CYP24A1 ALPG COX5A AMPD2 ATP6V0B PLCB4 KHK CTPS1 CRAT HS6ST1 GPX4 SLC16A10 ACYP2 GUCY2C ALOX15 HSD11B1 IMPDH1 SPTLC1 LDHB FADS6 SGPP1 ATP5F1D NUDT5 LDHD HSD17B3 UGCG PTGIS TST MAN2B1 ACAD9 MAT2B SLC22A1 HADHA ALDH1A3 GALNT3 CDIPT SLC12A1 PPA2 ADSL NDUFB1 INPP4A GLB1 PI4K2A AOC3 GALNT13 PNPLA4 GPX8 DPYD SLC9A8 SLC1A6 SLC43A2 SUCLA2 PTGS1 CHST7 HIBCH B3GNT5 ALOX15B CA4 CYP4F2 GCSH SLC4A2 GLRX2 PTGES PYCR1 ELOVL6 SLC26A11 CYP3A4 HMGCS1 MTHFD2 SUCLG1 B3GNT3 RENBP PAICS FBP1 SLC38A1 SLC4A3 MGLL TM7SF2 TH GLS2 LGALS13 GBE1 SLC25A19 AGXT DNMT3L MOXD1 PLCD3 PLCG2 SLC38A4 PDE3B P4HA2 RPN1 CA3 NDUFA12 UQCR10 SLC17A6 MVD ABO CANT1 AMT CNDP1 CDS2 NUDT2 MMAA CDS1 ELOVL1 HSD17B4 ETFB ACLY PIGZ CA8 H6PD LCT AKR1A1 PDE8B SPHK2 TECR ADSS1 CLC DHFR CDA MANSC1 PLA2G2A HSD11B2 PIGC SLC24A3 SDHC PIK3C3 PDHA1 OTC NT5C3A ATP2B2 CYP4A11 HCST ATP6V1B1 RPIA B3GALNT1 SLC26A8 ATP5PB CYP1B1 CHIT1 CHST6 ADCY7 ATP1A2 LRAT ATP6V1F CYP2A13 COX7A2L SLC12A6 ADA GPD2 ACOX1 PPCDC PIGX EXTL3 CYP1A2 LSS DGKD NT5C2 FUT1 SLC9A7 LDHC ALDH1L1 SLC7A3 FAH SLC7A9 GGT1 ACADS AMY1A PCYT1A HS2ST1 PDE4A PLOD1 PCBD1 GPX2 GNS HK1 CBR1 ATP10A CHDH SULT1A3 SLC7A2 ALDH1B1 PHYH ALDH3B2 UGP2 ATP6V0C UPB1 PCK2 ADCY5 NDUFB9 SLC38A3 SYNJ2 SLC24A1 NDST1 ACOX2 PIGT BHMT2 SLC2A7 SDHA ATP6V0A4 PAPSS1 MAN2A1 CHST11 COASY ITPA HEXA TPH2 OAT PLCH1 B3GNT7 TK1 ATP5MC3 NPR1 UPP1 FADS1 HACD3 ATP1A1 CA1 SMS FOLR1 DHCR7 IDS GBA3 COX7B2 SLC5A3 HLCS ADSS2 ALDH3A2 NT5C1B PNLIPRP2 DGKI HS3ST1 SLC33A1 PLA2G10 GUK1 SLC2A10 NDUFC2 GK3 MOGAT1 COMTD1 B3GNT6 GLRX COQ3 SLC12A2 SLC12A5 NAGLU GNPNAT1 IMPA2 NDUFS5 ENPP3 ALG5 PFKFB2 PANK3 TPK1 CAT ATP1B4 ESD ATP6V1C2 CHIA GPD1 SLC6A2 CYP21A2 ADH1B CHKB GUCY2D NDUFB10 ATP6V0A1 SLC5A7 VNN2 IDH3G XYLT1 SLC35C1 ACY3 ATP1B2 SLC6A14 PTEN HAS1 PDE2A ABCC4 HK2 GALNT9 PRDX2 PSAT1 FH RHAG GCNT3 SLC35A1 SLC9A1 CYP3A5 GMDS DGKQ SLC8A3 GALNT4 PDXK NPR2 MANBA ALDOC PRPS1L1 CA5A ATP6V1E1 COX6C PLPP1 GART GYG1 PFKFB1 PTGES2 CERT1 PTGR3 SLC13A4 PDE1C PCCB GATM ST8SIA1 DGKG SLC25A12 DBH MAOA XYLT2 ATP6V0D2 GRHPR TKTL2 NDUFB6 PLCD1 LIPG PMM1 SLC10A2 FUCA2 ASRGL1 PAFAH1B2 SLC25A18 SLC7A5 AOC2 ENTPD3 NDUFB2 B4GALNT1 MDH1B IMPDH2 HS3ST3A1 ME2 CPT1B ST6GALNAC3 MCEE NDUFAB1 UAP1L1 PIGH SULT2B1 SLC6A7 SULT1A2 ADHFE1 RBKS AADAT HMGCLL1 HS3ST6 SLCO1B3 PFKL FLAD1 NDUFV3 OXCT1 UEVLD PLA2G4A SLC25A5 TGDS PDE1A SEPHS2 SDR16C5 SLC5A6 CTPS2 GSTZ1 ALDH3A1 MCCC2 PTGDS DAO MSMO1 SULT2A1 PIGA ACOT8 ALAS1 GALNS HAGH SLC38A2 ATP5F1C PLPP3 SLC6A5 CHPF2 UCP1 GLDC RDH12 ACOT12 NDUFS2 GNMT SLC10A1 ETNPPL GSTM1 PIGQ PGK2 PGM2 TCIRG1 GPX6 ADH1A NEU2 EXTL1 SLCO3A1 ST6GAL1 SLC25A2 ECHS1 MGAM FADS3 UGT2B28 DGAT1 PCK1 AK2 PCYT2 GSS PANK2 BAAT SLC34A3 GPAM CYP27A1 SLC17A4 MTHFD1 AKR1C1 SLC25A26 SLC7A11 GBGT1 GYS1 HACD4 AQP9 GCLC PLCXD2 UQCRQ AADAC CYP11B2 PTDSS2 UPP2 GLA COX6A1 GLO1 ABCA1 SHMT2 AKR1B1 GPAT4 SLC26A1 NDST2 B3GAT3 GUCY1A1 SLC5A1 HAL CH25H NDUFB3 PGM3 ACAA1 HPD MDH2 ALAS2 GAL3ST1
